Paper: PMC11964815
Gene lists read by software from the paper's tables and supplementary files (Rummagene). Names were converted to human gene symbols, whatever the organism studied; row order is not kept.

Column: ZhongNanDaXueXueBaoYiXueBan-49-11-1757.nxml-表1-蛋白质
Genes (17): ZC3H13 YTHDF1 YTHDF3 YTHDC1 FTO YTHDF2 VIRMA METTL3 METTL16 RBM15 ZCCHC4 WTAP HNRNPC YTHDC2 METTL14 ALKBH5 METTL5
